Source: Rummagene, which extracts columns of genes from supplementary tables. Genes are given as human symbols even where the study used another organism, and not in the table's order.

Genes (15): ABCC2, ARHGAP26, CD37, CLDN19, CTC1, CYSTM1, ERICH2, MAST2, MED25, PAG1, PMEPA1, RALGAPA2, SIPA1L1, UBE2H, WSCD1
Column: fgene-10-01068.nxml--Candidate_gene_s

Paper: PMC6848454
